Paper: PMC4942460
Gene lists read by software from the paper's tables and supplementary files (Rummagene). Names were converted to human gene symbols, whatever the organism studied; row order is not kept.

Column: fnagi-08-00168.nxml--Symbol
Caption: Table **6**  Upregulated genes in the old compared to the young group at 48 h post-injury and its change at 1-week post-injuryS100PCA1ITGB2RNASE2S100A8
Genes (5): ITGB2, S100P, CA1, S100A8, RNASE2
